Source: Rummagene, which extracts columns of genes from supplementary tables. Genes are given as human symbols even where the study used another organism, and not in the table's order.

Genes (1651): CPE, NEDD9, ALK, SKA3, HOXA9, ERRFI1, GNAQ, IRAG1, MAP1A, LANCL1, COMMD9, CAVIN4, IRF1, NRTN, CFAP73, GPRIN3, RNF148, PAK3, MMP9, PRR22, SLITRK4, DOCK10, ITGA1, FGF2, SIM1, VAV3, MAML3, NPR1, MST1, EXD1, CLDN1, PLPPR5, SHISA2, RBM44, LOXL1, PRSS36, SCRG1, SCEL, KRT23, ABHD6, ACSS2, NCKAP1L, TLN2, HACD4, HYAL1, FIBCD1, OR10S1, SPX, MSRB3, C5orf46, DNAJB9, DHRS2, FGR, NT5DC4, PBX1, PLCD1, SERPINB10, ACRV1, EIF5, H2BC21, PTP4A3, KRT80, DBNL, TSPAN13, TIPIN, ZNF93, BCL2, FOXL2NB, NOX3, SIRPG, ZNF76, HRG, ZNF711, GPR35, MYADML2, CRKL, BIK, MYB, UBXN11, LAD1, CD58, CA14, RASSF2, CCNG2, EFCAB14, ZYG11B, CAMK2B, MMP28, ERVV-2, AP5Z1, TRPC3, EGR2, SLC2A10, HGH1, DLEU7, CDH1, VIP, EXO5, INHBE, CEBPE, PDLIM7, OVOL3, PTP4A1, CD28, RBM24, RCAN1, MEX3A, SPTBN5, RGS2, CENATAC, IDI2, SLC19A1, TMEM198, HRH1, ARHGAP25, KLC4, CEP290, PDZD2, CCDC136, ZNF124, NT5M, TBC1D10A, GNRH2, EGR3, INA, CEP162, LRRC8C, PRODH, FUT7, ADAM19, APOBEC3H, FAM227B, RPRML, PTGER4, INO80C, IFITM1, COX6B2, INHBA, FBLN2, AMOTL2, TEKTIP1, PLEC, RNF224, CXCR6, FBP1, TUFT1, TCN1, ADRA1B, MACROD1, ACTL8, DACT1, PCBP3, ZNF540, SCN3A, ARL15, KLHL24, LCA5L, NECAB1, POPDC2, LONRF1, AJUBA, ADORA2A, C6orf163, ZNF347, LRATD2, NOTCH1, GPATCH4, SAMD4A, ZNF296, FGFBP3, NUDT7, ADGRF1, FOXF2, FAM124A, GADD45B, C16orf95, TMT1A, MDH1B, SREBF1, GLRA2, KRT9, TMED7, SYNPO, C11orf71, SLC22A5, ALDOC, PTGS2, LHFPL6, EFR3B, POP1, CFAP157, ACTR6, SPSB4, IL1B, NTRK1, IDH2, MGAT3, ARL17B, CCDC184, CXCR2, ENTPD7, PI15, BCAS1, GUCY1A2, SLC35F1, GARIN5B, TEX9, HAS3, TSNAXIP1, LRRC32, MT-ND2, ZNF547, PAQR5, ADARB2, RBM43, OLR1, ESM1, RERG, GLIPR1L1, PCDH17, AKNAD1, ZNF480, SEMA7A, MACROH2A2, FYN, MTG1, WDFY1, GLP2R, SERPIND1, ZNFX1, IL24, OR8S1, CRYBG3, VWC2L, PTAFR, FLRT1, ROS1, SLC9A6, VGLL1, ZNF35, SNRPN, SSTR3, TDRKH, TRMO, GCNT1, KCNJ12, IPMK, VGLL3, LY6G5B, NYAP2, C4BPB, APOBR, DAGLA, KCNAB3, SH2D4A, ICAM5, SV2A, FOXL2, TTLL1, CDC42EP2, LHPP, APOBEC3C, PLEKHA6, CCDC18, CLYBL, SLC39A11, SCN2B, M1AP, MFSD2A, TAS2R14, RAB39B, TEPSIN, IER5L, ALDH6A1, MUCL3, CLN6, TXLNB, ZMYND15, GLIPR1L2, ZNF557, AOPEP, IL20RA, CIDEA, CDADC1, GLYCTK, SRPK3, MMP15, HDX, SETMAR, SYT16, CXXC4, CCDC17, CPNE4, PPP1R1B, NEURL1, ATOH7, TLCD4, HNRNPM, POLR3H, ZNF600, DDN, ANG, KIF26B, KIAA0408, CH25H, TTC39B, HKDC1, HS3ST3B1, TGM2, C3AR1, KCTD16, SPINK6, KBTBD8, TNFRSF13B, SLC4A2, ZNF594, OXTR, ANGPT4, KCNMB4, XIRP2, KDM8, DAPP1, NATD1, KCNB2, SUSD5, CREBBP, PROZ, ZGLP1, ZNF468, NWD2, CHRNA9, KLHDC9, SMIM1, EFNB3, LYRM9, CCDC9B, LURAP1L, ACSL3, IFITM10, TNFSF15, ANKRD55, ANKDD1A, GLRX, IQCN, SNAI3, DCBLD2, FOXO1, DPM3, FSD1, KCNG2, TGFB2, ABCG2, EGF, FKRP, TM4SF19, RIPK1, FOXP2, LAMA2, CFAP184, ZNF132, BHLHE40, FMN2, KCNK3, SPOCD1, SQSTM1, AMZ1, NEU3, FZD8, S1PR3, PPP1R16B, TEX261, ACY3, BBC3, PDE2A, EFHC2, SESN3, ARRDC3, FDFT1, CORT, CAB39L, MSC, HS3ST5, RBM15, MMP11, SHBG, RNF112, IL18R1, GPR20, GNE, CCDC138, TCP10L, GPR156, DZANK1, DESI2, STAB2, NNAT, NPIPB3, KLHDC7B, LXN, CLTB, CRYL1, PMEPA1, TMEM8B, HES6, MSANTD1, TRPM6, ABCG1, DNAJC30, LDHD, AK7, NGF, KITLG, NRP2, ORAI3, FST, EPPK1, NRG4, FAM227A, GPC6, DDIT4, PAQR8, GOLGA4, DNAAF1, HMGCL, IL1R2, EGR4, AASDH, SLC10A5, OSR2, MAMDC4, TYRP1, ADAMTS1, IL6, ZDHHC11B, RYR3, PLD1, SLCO4C1, ZNF189, SAXO4, R3HDM2, CEPT1, FBP2, FXYD3, FAIM, ZNF786, VPS37D, ZNF75A, SLC41A2, HMCN1, MCOLN1, ATP12A, GHRL, HTRA3, NXPH3, TMEM59L, UTP4, FBXW10, ADAMTS6, DNAJB2, PTPRN2, CFAP300, PRDM1, ALPK3, IL1A, SYT8, ARL5B, SLC67A1, RARRES1, CEP57L1, FUCA1, ABHD12B, CD70, TMPRSS5, NCOA5, TIE1, PPP1R9A, PLEKHN1, CXCR1, PROM1, EGR1, ZNF671, ITIH4, IGFBP3, C11orf91, STAU2, GUCY1A1, UCP3, SLC31A2, PGBD2, LRRC7, TRPV3, SERPINB2, CALCB, SNX30, SLC5A3, SLC26A11, ETV1, BCL6, CCSAP, SLC38A7, KDM4C, ADGRB2, VASN, PAPPA, PKIA, GCNT2, ZNF559, KCNC1, PRCD, RSPH4A, ZNF804A, MLPH, PRDM11, ZNF765, PPP1R15A, DCLK2, DISP2, FREM2, CALHM1, ARNT2, FAM114A1, LANCL2, AP4S1, PHF7, ZBED6, COL5A1, FGD2, ALPP, CDH7, CHST10, ZNF701, PSORS1C2, ZNF696, YPEL2, FBLN5, GADL1, NOL9, TSPAN7, ZNF449, MILR1, TLDC2, TRIM26, SCG5, ENO4, SPINK13, SFRP5, FAM131B, KLHDC8B, DLC1, EFNB2, CDON, NRSN2, TLR5, GPM6A, ANGPTL4, METTL1, POLR3GL, CCSER1, FAT3, MAPT, TCHH, MAP3K15, DUSP8, ASIC1, SELENBP1, EID3, GPR150, DERL3, THSD4, TSPAN10, ZNF324B, MFNG, NOL7, BFSP1, LRBA, RUNX2, F3, KRT16, DUS3L, CCT6B, DCST2, TRIB3, EVL, EML6, SLC51A, IQCE, SULT1B1, GSTA4, ZNF10, MT-CYB, VWA7, POLN, PIGR, AGBL3, SOWAHD, NEK8, TCP11L2, ZNF620, OSGEPL1, GCAT, ESRRG, ADSS1, C8orf58, TUBB4A, IL1RAP, DGLUCY, ZBTB16, GPR75, TNNC1, CHAC1, NOTCH3, TENT5C, PRSS3, QRFP, EME2, PGM5, ZNF79, NEGR1, PRSS12, LY6G6C, IFT22, KLHL32, TMEM88, ANKRD2, PCDH10, GPRIN1, ACE2, DNAAF4, PCDH9, KCNMB3, SMIM20, ZNF516, CYP1A1, CYP1B1, RORC, HYAL3, ZUP1, RFLNA, SAMHD1, TLR4, LAMA1, NYNRIN, SMIM5, TNFAIP6, SNCA, FGFBP1, CCDC102B, PGAP4, SERGEF, CFAP210, ZNF467, MT-ATP8, MBOAT2, PARM1, ENOSF1, SOD2, MYOM1, CEBPB, MPIG6B, VPS36, GARIN1A, ZFP57, CCDC175, PDIA2, MT1F, NEK10, NPFF, ANKRD1, CPD, FOSL1, ZNF708, MAML2, LGR5, NLRP10, ZSCAN31, DLX2, MAP1B, NME1-NME2, SLC23A3, SCN1B, ZNF471, PKD1L1, CCDC148, FYB1, DMBT1, MYL9, MIB1, CLEC4A, FAP, TAGAP, SPRN, IQCJ-SCHIP1, EHD1, GADD45A, USP6, FOXO3, CLSTN2, ZNF195, DNAH7, MPC1, N4BP2L1, ZNF488, ACLY, CTSO, INTS5, BNC2, TNFRSF11B, MT-ND1, SFXN2, GRAMD1C, ARL14, PF4, KLF9, RWDD1, BOP1, FBXW10B, ZNF365, TRIB2, PDK4, PRKN, SAMD15, SOSTDC1, UPK1B, BORCS8, MXRA8, COLEC10, POU3F2, SLC34A3, MTHFR, GPCPD1, ADGRG3, ZFP3, USP46, SSPN, ACSL1, CFAP44, SIGLEC1, SLC26A2, TNS1, GRIN3B, GGN, NFATC4, DRAM2, ZBTB46, CHRNA10, LOXL4, ZBTB5, DPY19L2, SYT2, HMGCS1, SPTB, AVIL, NEXN, RTL8B, PEBP4, SERPINA5, JPH3, KRT17, DLK2, RMND5B, DACH1, DTNA, GEMIN7, ZNF19, FGF13, TMEM61, NRGN, RNF122, AMH, FAM178B, PCSK9, ZNF302, NIPAL1, BTN3A1, HTR2B, SLC1A2, SLC46A2, KCNS2, SMPD1, ST6GALNAC3, IL6R, GRHL3, WNT9A, FJX1, HR, RALGPS1, PCCA, KPNA7, CNTN3, F2R, FOXI1, RIMKLA, BPI, CFB, SFXN5, ARHGDIG, CTRL, ZFHX2, SYT15, RPP40, MYLK, PPIC, SLC25A20, SORBS2, ZNF544, TRMT61A, PCDHGB7, TOX2, REEP6, ALG10B, ACP3, JAM3, COPG2, SLAIN1, APCDD1L, CTIF, ELMOD1, HBEGF, LGALSL, PTHLH, TSPAN18, CREG2, OCLN, INAFM1, ELOVL2, CATSPER1, TAS1R3, RBCK1, SLC16A8, UST, SERPINF1, SHOC1, LIX1L, TUBA4A, GLS2, RND3, PGR, KLHL9, TIGAR, GDPGP1, AQP1, MYPN, KCNQ3, ZNF117, ATP6V0D2, KLK5, AGPAT4, DIO2, KLF17, ATP13A4, CCN2, NUP42, LPL, SDHAF4, CDH19, KANK4, WNT6, ESR1, EFCC1, COL7A1, OSGIN1, ATP1A1, GPR132, NCF4, RHCG, CD164L2, ZNF780B, TMEM92, PLLP, DCAF4L1, TP53INP2, NXPH2, BSN, PIGZ, CORO2A, PEX39, IMPACT, CD72, RRP15, LTBP2, ENPP4, PLA2G6, PLA2G4A, CPNE7, SERPINB5, CD274, ANXA8L1, DBP, GDAP1, APOBEC3G, MAPK8IP2, WDR77, PDZD4, NR3C2, ERBB4, ADGRF4, IFFO1, SLC16A4, NUMBL, TSPAN11, CREB5, PSAPL1, COXFA4L3, PRKCA, SCARF2, C16orf86, HPCA, STN1, DLAT, FHL1, DNAAF8, TMED6, ZNF45, MYBPC2, ADH6, LRRIQ1, CCDC87, GJA10, EBLN2, EPHB3, LRG1, DOK3, H1-2, BLZF1, NKX3-1, KBTBD6, CYSRT1, NR2E1, PITX2, B3GALT1, JMJD4, KRT82, PENK, CIART, KRT14, IL21R, ATF5, MRTFA, NBPF11, NRG1, CCDC154, FAHD2A, SLC22A1, ZNF66, SLC16A7, PLA2G4D, BEST3, MTCL3, CHRM3, MYLK2, POU5F1B, TMEM184A, CASKIN2, YOD1, SH3RF3, SAMTOR, CDK19, GINM1, RAMP1, SYCE3, RNF141, COX8C, ZNF502, ABCA10, TNNI2, TRIML2, KIF7, SRRM5, RNF168, CCN1, TMEM200A, BTBD19, LSAMP, BEST1, CREBRF, PLA2G3, CFAP263, SMOC1, PLCL2, ZBTB33, SAMD9, TEX19, CLDN23, VAMP5, HMGN4, DUOX2, IGSF11, YBX2, FAM111B, TPRG1, PABPC4L, NAT16, SPAG1, UTP14A, WTIP, GLUD2, MPZ, PAPPA2, PIAS3, LRRC37A2, SPDYE1, AMN1, CHRNB2, GJA5, ARL4D, TFCP2L1, PPM1K, OPN1SW, SRGAP3, CA11, ALOX5AP, ZMYM3, CCDC69, SLC2A3, TSPO2, ZNF485, HAUS7, DOCK5, MYEOV, CPEB4, ZNF773, TMEM169, ABHD16B, ARL4C, C1orf210, SLC6A11, MRPS24, PIWIL2, PDE9A, FCMR, SLITRK6, LGI4, FERMT3, ALDH3B2, CPAMD8, LRRC20, VEGFD, WNT7B, CAPN5, TESK2, MUC7, IL33R, ZBTB41, DDX28, RNF222, RBFOX3, CHPF2, VTN, CCNI, CTNS, TSC22D3, DOK7, FASN, APOBEC3B, KCNK15, SACK1E, TMPRSS11E, H6PD, ZNF268, MAB21L4, CEP15, ZC3H6, SLC6A2, GABRQ, RORB, SCN3B, GADD45G, TMC8, NOCT, FABP5, TPM1, IL4R, ST3GAL3, CYS1, ZNF85, SLC7A8, ADCY10, ACTL10, PIK3IP1, SYT17, SPINK1, SURF2, ZNF587B, SLC1A1, NHLRC1, THAP2, SCD, JUN, ZNF799, GPR39, C1QTNF12, THBS1, DCDC2B, CACNA1F, LFNG, DHX37, HPX, FERRY3, CYP4A11, TMEM221, NEB, ANKRD9, KLHL41, RSBN1, SPIN4, RUNX1, FAM171A2, BTBD6, GDA, MID1IP1, MUC6, IL22RA2, SERPINA1, SPATA31H1, APOBEC3F, CHAC2, THBS4, RIPK4, DUSP19, CCL22, SERPINB4, SEC14L4, SP140, ZNF829, INSC, COL3A1, LDHAL6B, TFPI2, PRR19, ANKS1B, DNASE1L2, TMPPE, CCDC86, CARD9, GNAL, PIH1D2, PLAU, WIPI1, SYDE1, MPZL3, CNGB1, SYNJ2, RASL11A, MARCO, TLR9, ARRDC4, TRAM2, DLG2, TRIQK, ZP3, C1QTNF9B, ODAD1, DNAJC28, ATP8A1, PIPOX, CYP26A1, TNFSF9, SLC19A3, COL8A1, TPPP3, FAM117A, SATB1, DTX2, API5, CNTF, CHI3L1, NHLRC4, LEPR, PRDM12, GALNT16, CXCR4, ITGB7, DYNC1I1, NGFR, RAB3A, GPR160, ASB16, OLFML2A, PYGM, PJA2, TEKT3, EPHB6, IL36G, KLF4, PERM1, ZIC2, GPER1, SERPINE1, TRAPPC9, NSUN7, GMPPB, SCN9A, TIGD5, FAM131C, MESP2, MMUT, DCHS2, FAM133B, FHL2, DUSP4, SIDT2, PCDHGA4, STARD4, ACSL4, LST1, MANSC4, GEMIN8, HTRA1, KMO, CLIP2, PLK2, S100A5, GLIPR1, ACSF2, SIDT1, TREX2, PLA2G4C, TCF21, MB21D2, CYP4B1, SLC26A1, SEMA3A, SEMA4G, VAX2, NOP56, CLDND2, CHI3L2, LAT, FIGNL1, MICOS10-NBL1, DDIT3, INSIG1, AOC2, DRD2, GRWD1, GREM1, SLC7A11, TP53I3, CAPNS2, FES, MAP2K6, YPEL5, LEMD1, IL18BP, RIMS3, GOLGA6L4, CLDN5, NOL4, KYAT1, MAOB, NBEA, TMEM187, OPRL1, HOXD10, EDN2, LMNB1, EML2, FAM9B, SLC31A1, TVP23A, RASSF6, CNR1, LYSMD4, PLPPR3, SMARCA1, ATP6V0C, RBL2, CNKSR2, PRICKLE1, UCN2, GUCY2D, QRICH2, SPNS2, SLC25A34, PGBD5, AFAP1L2, MFAP2, SPARC, PTGER2, SOAT2, CACNG4, B4GALT6, HECW2, CHD5, LGALS9, LPIN1, GPRC5A, CUZD1, IDI1, KLKB1, LTO1, KIAA1549L, ZEB2, PCDHGA10, TMEM178A, CNTN1, CCDC71, FOXD4, NPPA, RAB26, ZNF107, GGT5, ACAN, C12orf43, FOXD4L1, EBLN1, CCDC181, TBX1, HAPLN1, MAGED2, IL7R, ZNF239, PLCH2, MYCL, FN1, LIAT1, PRSS8, CNGA1, RELN, ITGA10, EPPIN, ZNF527, RHCE, S100A14, RRM2, TTC32, ZNF180, CLK1, RAB27B, TAF7L, ZDHHC11, SLC6A9, ANO6, MYH9, SNAI1, SQLE, CLIC3, COL13A1, ZNF530, PORCN, ZNF737, SAMD9L, TMEM125, FA2H, RBPMS2, SLC10A3, MRPL1, TCEAL8, PPP1R3B, FTO, SLC30A10, FRMPD3, ZNF782, ETS1, IL33, MMD, MKX, POLM, DUSP6, COL6A3, HCST, RXFP4, SHF, LTBP4, TARS3, WNT8B, ATP2C2, UMAD1, COL28A1, ROR1, PPARA, ISLR, GBP6, SYNE3, CHMP6, THBD, CCN5, GPRASP1, HSPA1L, TRPM2, PCDHAC2, TMEM190, EAF2, ADAMTS15, NFE2, ELOVL5, ARHGAP42, AHNAK2, ANO1, KCNJ15, POLR3C, GCNA, ZNF613, KBTBD7, CHGB, BCAS3, SEC14L1, TUBB6, PRUNE2, MGARP, PCDH7, OAZ3, GCNT3, PCSK1, CHML, HOXA1, DNPH1, ZNF229, SERPINB3, BEAN1, CASQ2, SEMA3F, ZNF416, HAP1, FNDC7, HEPHL1, SPTSSB, C10orf67, EDN1, YJEFN3, SAT1, TBXA2R, ELOVL3, SCOC, PHF1, RTN4RL2, MET, WNT16, TNFRSF10C, STON1, MMP20, OVOL1, LRP11, CALHM5, TTC39A, ATP1B1, MUC16, SPTSSA, SULF1, DNAAF11, SLC25A30, RAB36, BICC1, PAEP, GBP1, AMIGO2, GNB3, CBY2, KCNC3, ALDH5A1, ZNF775, OTULINL, ANKRD63, RFTN2, HSPA6, NIPAL3, ACBD7, ST6GAL2, FOXN1, CALB2, TRPV2, LMF1, SAMD8, CALHM3, DEPTOR, SLC29A3, NIPSNAP1, PTPRO, NPTXR, KLF6, CXADR, CPA4, RNF207, ZNF793, DSC1, PIR, PDZK1IP1, ZBTB43, SLC26A9, LUZP2, FOXD3, VPREB3, MEFV, TMEM256, ZNF556, AMHR2, GPR155, RPA4, RAB4B, DCAKD, EDEM2, CKLF-CMTM1, AGR2, CFAP57, C1orf116, ACTRT3, HMOX1, CLCF1, OPRK1, UNC5CL, CSRNP1, DIO1, NBR1, SLC16A6, ZNF469, DYRK1B, KRTAP2-3, ODC1, HOXA6, UNC5C, PKD2, CCDC190, PLAG1, PDP2, AKR1D1, SLC27A6, TP63, FAM222A, MAP7D2, RNF223, SIAE, ACTA2, TPH1, ADAT3, KCNH3, UNC5A, PHACTR3, ZNF335, HSD17B7, NANP, PGPEP1, MAPK4, ADAMTS5, SFTA2, EMC2, CCDC142, HIC2, KLHL30, HHIP, FBXO36, ZNF528, HSD11B1L, ST3GAL5, DRICH1, DNAJA1, TTI2, KIF6, HAL, SOWAHA, AEN, PLAAT3, CASP3, B3GALT6, MICAL2, CHST6, PADI3, PNMA2, FAHD2B, SREBF2, SNAP91, ATP6V1B1, TNC, CXCL6, GM2A, GABRE, LCTL, PALM2AKAP2, ITGAM, NTN5, PCK1, DMBX1, SMOX, ABCC9, CASP10, EFNA3, LCAT, ENTPD8, GCSAM, ROBO4, CHAD, TOE1, NAT1, RBP4, MCF2L, GPATCH3, BRSK2, ADGRG5, NOG, UCP2, CHP1, DYNLT4, ITGB3, DOK1, TMEM231, ABCA1, TBX6, STXBP5L, HAS2, GALNT15, LAG3, SH2D3C, TNFRSF19, CEL, CASTOR1, SEC24D, CASZ1, SLCO5A1, CSF1R, SLFNL1, CD101, BRME1, RINL, SERPINA3, MVD, SORCS2, LRRC46, DKK1, ACTG2, HOXD11, MEF2B, MLXIPL, FRMD4B, MSMO1, SPDEF, RNF150, C3orf52, GEN1, MASP2, NRG2, SYNGR4, ZNF879, N4BP3, CACNB2, MTMR7, ERN1, PPP1R12C, PHETA2, ZMYND12, FRMD4A, KCNH1, IL1RN, ACKR3, SLC7A7, KLF10, FKBP1B, DNAJB5, TMEM67, BBS1, CTBS, CMTM8, CDH5
Column: 41588_2025_2197_MOESM3_ESM.xlsx-Supplementary_Table_2-Unnamed_4

Paper: PMC12165855 (part 1 of 4)
